Gene lists read by software from the paper's tables and supplementary files (Rummagene). Names were converted to human gene symbols, whatever the organism studied; row order is not kept.

Genes (312): EIF5, CYRIA, TMEM178B, SFPQ, NSFL1C, NIT2, TUBA1C, PSMC5, NDRG3, WDR46, ALYREF, APLP2, IMPDH2, RAB1A, AMZ2, FARSA, SPIN3, COA1, PSAP, PPP1R10, ATP5F1C, CALM3, PSMB3, NACA, PGK1, MMADHC, NDUFA13, NDUFB8, SDHB, SNAP25, SIK3, THYN1, FAXDC2, ATP6V1A, FADS3, CNOT10, ME2, URI1, SCCPDH, RABGGTB, FH, RPL3, SAP18, FABP3, NOVA1, GAPDH, NSF, RPLP0, CDK7, TUBA1B, PRDX1, ACLY, CSE1L, KLC1, WARS1, MDP1, RRS1, PRR3, CD9, CD2BP2, PSMA3, PLAAT3, NUDT2, COG3, ACOT7, ELMO1, PFDN5, GYG1, SYAP1, UQCRC1, OSGEP, NRBF2, ATP6V1H, AMFR, MADD, ZNF585A, ASCC1, YWHAH, TMCO1, ATG7, PHB1, RBM25, ASIC2, ACTN2, WDR37, IDH3A, CHGB, SPOCK1, THRA, NMNAT2, LDAH, ARHGAP5, WDR70, SEMA6D, CALM1, GRSF1, ITFG1, CHMP2A, PLK2, UQCRC2, TUBB, DTNBP1, ADAM23, RPRD1A, GLUD1, SRSF1, ARF5, YWHAZ, RAD51C, PSMD11, TTC19, ABT1, SNX14, ATG16L1, MTARC1, EAPP, SULT4A1, EEF1A1, COPS8, TMCO6, VDAC1, GOT1, DUSP12, TBL1XR1, TUBB3, EIF3B, ARHGDIA, EXOSC4, ADARB1, GTF3C1, RAN, DMAP1, TUBB4B, ASB1, RUVBL1, EBP, RAP1GDS1, HSP90AB1, KCTD2, NPEPPS, CIRBP, SULF2, PSMB1, DYNC1H1, GPHRB, AMPH, HSPA8, FAHD2A, GOLGA8B, PPP1R12B, MCTS1, SMARCA4, PKP4, TOMM22, MTURN, OCIAD1, NRXN3, MAP4, SRSF9, OAZ1, UBC, ARPC4, PDGFA, GNAS, NHSL1, SNU13, NDUFA10, SCN2B, MSL2, SYN2, RANBP9, TIMM50, PPIB, ATP5MC3, ATP5PO, GLS, DHX30, LAMP1, HAGH, SUB1, PDIA6, SRR, PRKAG1, COPG1, ANXA7, NME1, LAP3, U2AF1, ACTB, TIMM17A, JAK1, SCO1, EIF3G, MRPL43, C1orf115, ENC1, NSDHL, VDAC3, DHRS7B, MRPS12, TSPAN3, PIGK, ZNF532, SKIC8, DST, PSMA1, CCND2, CDC37, STOML2, COPS3, GLRX, SLC39A10, C6orf62, TNRC6C, STX8, PSMC3, CRY2, BLVRB, DNPH1, SDF2L1, GDE1, SEC13, RUFY3, ATP1A1, PRMT2, NRP2, BCCIP, HNRNPL, CSTF1, KDM1A, RIOK2, DNAJB6, DZIP3, RTN3, PACSIN1, PPP1CA, CDK11A, CYB561, IMMT, EIF3C, RIDA, ANAPC5, BRD9, GLO1, FUT8, PSMD13, LSM3, AKIRIN2, DNAJA4, ENO1, UCHL1, RNF25, PSMB4, CCT7, TUBB2A, RBBP4, RHBDD1, AMD1, MED8, KIFAP3, MRPS23, ATP5F1B, PYGB, LDHB, ICA1, C14orf119, ACTG1, NASP, NVL, TRAPPC4, PAFAH1B1, ATP6V1B2, COPS5, RBM10, USP39, VPS29, TMEM9B, IFI6, PSMB7, DAPL1, SHMT2, PPIH, PPIA, DHCR24, TIGD7, ANK2, PYCR2, NDUFA1, FDFT1, POP4, TTL, PRKAG2, DDX3X, ARPC1A, SOD1, WDFY1, SGPP1, RSPH10B2, KIZ, TSN, CASD1, FAM162A, UBE2N, UBE2M, ACOT13, SDR16C5, HIVEP2, MAGED2, HAPSTR1, CYLD, EIF1, PSMD4
Column: pone.0222921.s006.xlsx-Sheet1-Unnamed_3
Caption: that random, Fig 4D. The switch genes identified in the HIP are listed in **S2 Table**  Hippocampus SWIM genes.(XLSX)  Click here for additional data file

Genes (87): SLC25A47, ALG13, RBMX, LAMA2, PTAR1, SLC44A4, SHPK, BMP15, ELF2, KIF1C, CEBPB, BPIFA1, OR1F1, ITPRIPL2, COG7, MBNL3, UBE2J1, PSG4, DTNA, OAS2, TGFB2, TCN1, NCR1, ETV1, VTI1A, HAS3, MAPK8IP3, CYP39A1, DNAJC22, ACACB, PRKD3, B2M, TFAP2C, NFE2L2, COL1A2, DDR2, LMF1, PLIN1, KRT82, ZNF317, STRN3, DOCK5, WWTR1, NR0B2, RGR, SEC14L1, PDGFRA, APLNR, C19orf47, ADM5, IRF1, CD163, CD109, SYNPO, ZNF395, LMTK2, OSR2, CHST6, CXCR4, ZXDC, BAGE3, CWF19L1, CDK1, ATP11C, PDK4, GTPBP2, SLC16A9, UHRF1, PDLIM5, SLCO1A2, HAUS4, POLQ, PACSIN2, FBXO32, PGPEP1, NRP2, SCD5, TXNIP, ZNF207, RAMP3, KIR2DL5A, EZR, ACAT1, ASXL3, ITPKB, MECOM, CPXM2
Column: pone.0222921.s005.xlsx-Sheet1-Unnamed_3
Caption: significantly different that random. The switch genes identified in the EC are listed in **S1 Table**  Enthorinal cortex SWIM genes.(XLSX)  Click here for additional data file

Genes (45): VAMP7, REV1, TRUB1, CREG2, EGR1, ACTG1, SLC16A6, XRCC6, NRXN3, COPS4, TNNI3K, ATG5, MYSM1, SASH1, FUCA1, SLC44A5, TTC14, DHRS7B, RAB2A, ACSL6, PRMT8, DDX50, HSP90B1, CHMP2B, LRP1, GSDME, UBLCP1, CDC37, LY6K, MAD2L1BP, ZNF267, TAF7, STS, A2ML1, MIGA1, JADE1, TAC1, OPA1, PUM1, ANAPC5, CEP41, CIRBP, CD200, ANKRD9, GPRASP2
Column: pone.0222921.s010.xlsx-Sheet1-Unnamed_3
Caption: than random, Fig 8D. The switch genes identified in the VCX are listed in **S6 Table**  Primary visual cortex SWIM genes.(XLSX)  Click here for additional data file

Genes (43): UBE2N, TNIP3, PSMB4, DAZ2, EBP, RUNX1T1, CDYL, ACTRT3, NME7, SLIT3, CNIH4, FSHR, KLK15, ACTB, CFAP92, HIGD1B, B2M, GJA4, ZSWIM4, LRCH3, ANXA9, NDUFA2, MPL, TUBA1B, CFAP73, PPIF, LMNA, PRMT2, ABRAXAS1, RFX4, TMEM102, CAMKMT, RFC5, SLC2A1, TLDC2, CALM1, TUBA1C, NFIB, EHF, CASP2, PPP1R3D, SUN5, WNT6
Column: pone.0222921.s007.xlsx-Sheet1-Unnamed_3
Caption: that random, Fig 5D. The switch genes identified in the MTG are listed in **S3 Table**  Mid temporal gyrus SWIM genes.(XLSX)  Click here for additional data file

Genes (69): MRPS23, MMADHC, ATP5PO, OCIAD1, SOD1, RAP1GDS1, PSAP, SAP18, CCT7, FBXO32, RABGGTB, UBE2N, CIRBP, NRP2, TUBA1C, NACA, TUBA1B, UQCRC1, SLC39A10, CALM2, NME1, RPL3, LUC7L2, PSMB7, SNAP25, NMNAT2, CDC37, GNAS, GOT1, HIVEP2, PSMB4, ICA1, ARPC1A, NUDT2, RAB1A, PPIA, THYN1, TUBB3, RAN, DHRS7B, KIFAP3, ADAM23, ATP5MC3, ATP5F1C, LDHB, IK, ATP6V1H, PSMA3, PRMT2, PSMD4, EBP, CHMP2A, ATP5F1B, NRXN3, HSPA8, KLC1, CALM1, NDUFA1, UQCRC2, ANAPC5, CALM3, COPS5, MCTS1, HSP90AB1, TRAPPC4, ACTB, VDAC3, RIDA, B2M
Column: pone.0222921.s011.xlsx-Sheet1-Unnamed_1
Caption: the switch genes identified in each brain region is shown in Fig 9 and **S7 Table**  HIP and PCC SWIM genes venn diagram.(XLSX)  Click here for additional data file

Genes (128): PTER, MMADHC, GATB, RIDA, VSNL1, RABGGTB, ATP5F1C, PSAP, DEMA1, NACA, NMNAT2, IFT43, KLC1, ATP5F1A, ANKH, PSMD8, FCRLB, RAB1A, HSPE1, CCT7, MAP2K4, STXBP6, RGS4, API5, TUBB4B, PSMA3, NUDT2, SNRPA1, APOO, TMEM126B, UBL5, PSMB4, ATP5PO, BTF3, ICA1, PSMD4, MALSU1, EIF3K, GOT1, IFT25, DGUOK, NME1, PCSK1, RPF1, PDCD6, KIFAP3, MCTS1, POLR3K, GNAS, TXN, VPS53, NDUFA1, PSMA5, H3-3B, RAB3C, RPL3, CDC42, RAN, ATP5F1B, POR, GLRB, UQCRC2, EXOC2, SNAP25, DLD, NAP1L5, ZMAT4, RTN4IP1, NDUFA7, ZNF488, SKP1, UQCRC1, THYN1, MDH1, UGP2, GABRA2, ADCYAP1, SOD1, ROMO1, YWHAB, PPEF1, CALM3, BEX4, OCIAD1, SAP18, SLC7A14, TUBB3, HIVEP2, ATR, MAGOH, MRPS23, PVALB, TLL2, C1QBP, HSP90AB1, OXCT1, ATP5MC3, KIF3A, TUBA1B, TRAPPC4, MRPS15, DHRS7B, CCT2, LAPTM4B, METAP2, UQCRFS1, ATP6V1H, DYNC2LI1, CADPS, CFAP68, EPB41L3, RABEP1, PSMD10, RAP1GDS1, PSMB7, ARPC1A, MTHFD2L, COPS5, PSMG1, VDAC3, CCT4, SLC39A10, CHMP2A, ADAM23, LDHB, SGIP1, NDUFS3, HSPA8
Column: pone.0222921.s008.xlsx-Sheet1-Unnamed_3
Caption: that random, Fig 6D. The switch genes identified in the PCC are listed in **S4 Table**  Posterior cingulate cortex SWIM genes.(XLSX)  Click here for additional data file

Paper: PMC6756555
